Paper: PMC12663110
Gene lists read by software from the paper's tables and supplementary files (Rummagene). Names were converted to human gene symbols, whatever the organism studied; row order is not kept.

Column: 41467_2025_66245_MOESM1_ESM.pdf-8-Platelets_x103_μL
Genes (30): THBS4 IGFBP6 IL1RAP CFHR5 LBP PLA2G2A IGFBP3 IGFBP2 F11R FABP2 CLDN1 PYY CCL21 CDH1 IGF1 IL1B GCG GHR ATP1B1 OCLN C8G IFNG CRP GDF11 CREG1 GDF15 TNF ACAN IGF2 IL10

Column: 41467_2025_66245_MOESM1_ESM.pdf-9-DAO
Genes (5): REG3A RBP4 MRS2 DSG3 DEFA5

Column: 41467_2025_66245_MOESM1_ESM.pdf-14-Basophils_x103_μL
Genes (26): CREG1 IGFBP2 CFHR5 IFNG IL10 IL1RAP IGFBP6 GDF15 CCL21 THBS4 C8G IGF2 IGFBP3 PLA2G2A GDF11 TNF FABP2 CRP IL1B LBP ATP1B1 PYY GHR ACAN IGF1 GCG

Column: 41467_2025_66245_MOESM1_ESM.pdf-15-OCLN
Genes (9): DEFA5 MRS2 CLDN1 CDH1 F11R REG3A DSG3 RBP4 DAO

Column: 41467_2025_66245_MOESM4_ESM.xlsx-Figure_2A-protein
Genes (282): CR1 CLEC4C CCL4L1 CNPY3 IRF1 NFKBID BPI ZC3H12A IFI16 GAPDH NLRP1 NONO MIF LY9 RARRES2 TLR10 IL23R AKIRIN2 REG3G MARCO IL18 MSRB1 HMGB2 IL17A COLEC11 LYN OAS1 CCL8 S100A9 PSTPIP1 C2 TLR2 HERC5 IFIH1 C1S LXN CAMP CCL7 C4BPB CLEC4D C1R CCL23 APOBEC3G LGR4 FCN3 CCL13 KLKB1 IL36R IRAK4 C8G CD209 CLEC10A SH2D1B MX1 DHX9 GZMM TRIL LACC1 TLR4 LILRA5 CHI3L1 C7 MMP3 IRF5 LY86 OTULIN BPIFB1 OASL FGB CD244 IL36G CD46 IL18R1 CHST1 PGLYRP1 TIFA RIGI CLEC4A FADD TRIM5 FCN1 NLRP10 HCK PML BTK OLR1 CXCL11 USP14 XRCC6 TIRAP CHIA C6 UNC93B1 PRKCZ CX3CL1 BST2 CD55 ANXA1 SAMHD1 AGER MASP1 CXCL13 PGLYRP4 CLEC6A BPIFA1 IRF3 NR1H4 IL17RE CD1D CYLD PQBP1 STAB1 TLR3 ZNF580 BCL6 LGALS3 PLD3 UMOD CRP FCN2 NMB CCL3 AIM2 IL17RA BCL10 TBK1 TLR5 LBP CD47 ADGRB1 VSIG4 CD6 CCL19 CXCL3 TRIM62 ARHGEF2 CLU PSPC1 PRDM1 CLEC4M ARG2 TREM1 NDST1 IL17F TMEM106A CHST4 CD5L SYK CCDC92 NMI TICAM2 IFIT3 C3 CCL2 CFH ITCH IFIT2 RIPK2 SIRT2 CRCP TAX1BP1 G3BP1 CCL11 CLEC7A FGR IL1RAP PYCARD MSMP RIPK1 CARD9 WRNIP1 CCL16 KLRC1 AIMP1 TLR1 HMGB3 CHST2 PGLYRP3 C1RL PADI4 TNIP1 CCL26 S100A8 SENP7 CHID1 REG3A CCL5 PCBP2 CASP4 IL36B JAK2 C4BPA GBP5 TOLLIP CD160 SKP2 TRAF4 CXCL2 S100A12 CFB ITGAM CXCL9 CXCL8 PLA2G2A CCL18 IL1A ADGRE2 KNG1 HEXIM1 CFD DTX3L HK1 IL36RN IL1R1 IL17RC ATP1B1 IL36A SEMA7A CD163 POLR3F CCL17 PIK3CG TNFRSF14 C1QBP C1QC SERPING1 PRKCQ SLAMF7 PARP1 THBS1 LILRA2 CCL24 MST1R MBL2 TNF NLRP4 SLPI C9 POLR3K ARG1 C5 SFTPD SETD2 SLAMF1 CAMK1D TTLL12 CFHR5 FCGR1A HMGB1 IL1B IFNG RNASET2 SH2D1A CCL20 CAMK4 CFP G3BP2 DDX1 ATRN KLRK1 IL10 IL17C LILRA4 SLAMF6 CCL21 LOXL3 CD84 PLA2G2E TNFAIP3 CXCL10 ISG15 CD177 SPON2 DEFA5 PARK7 CSF1R CYBC1 CR2 METTL3 ZBP1 CFI IL18RAP

Column: 41467_2025_66245_MOESM4_ESM.xlsx-Figure_2C-protein
Genes (272): BMP8B HMGA2 IL2 HGF FGF1 FGF8 C14orf180 IL3 INHA IGFBP4 NRG1 MCTS1 IL11 FGF22 IGF1 GDF15 GDF11 CCK SOCS3 FGF4 KCTD6 PRAME CGB3 FGF16 AREG MIA APLN EREG TG BDNF CPE CALCB NGF PPARG DDR2 GNRH1 CRH MDK CDNF TGFB3 IL5 EFEMP1 DDIT3 ACAN GH1 NR0B2 CCN3 GNRH2 KAZALD1 ARMC10 VEGFB RETNLB IL7 UTS2 GDF9 TSG101 TMEM119 CARTPT TGFB2 CHRDL2 AMH MGP GAS1 NTF4 SHC1 ADCYAP1 IGFBP3 RETN FGF6 FTO SCT INSL6 APMAP PDGFB GH2 LZTFL1 GCG PYY NEDD9 OSM RUVBL1 IL6 GRM4 LRRC32 CGA GIP MRAP2 GAP43 ECM1 THBS4 INS FSHB GDF7 CCN6 EGF BMP5 LEP CGB2 PDGFA HBEGF TGFB1 CRIPTO GDF2 GMFB UCN3 PROK1 GZMB FSTL3 PGF CCN1 SAT2 PCSK1 TYMP INSL4 HDAC8 IL4 FGF3 VEGFC FGF20 CNTF EPO CELA2A RACK1 FGFBP3 BRMS1L KL GHR ADM BMP6 LEFTY2 FBLN5 NPPA ANGPTL8 STC1 PDGFC HDGF FGFBP1 VEGFA COL13A1 SST FGF12 OSTN AGRP METRNL FGF23 GDF5 NRG3 SLC6A14 PTN ARL6 NTF3 MORF4L1 GAS2 FGF18 MANF TRH INHBC NTRK2 CSF2 PTH MLN GHRH MORF4L2 TMEM8B ENPP2 GMFG IGFBP5 NPPB BMP1 TGFBR2 BMP3 UTS2B LEPR LIF INPP5E GAL GPI CD320 CGREF1 PRLH ADIPOQ GHRL NOG INHBA CSF3 MSTN CLEC11A FGF9 IGFBP1 BMP2 FAM107A SORT1 RLN2 LHB FGF10 PPY NODAL HDGFL3 BMP4 PSPN ENOX2 INSL3 TGFBR1 SOCS7 C1QTNF9 LTF GPHA2 PPBP BMP15 ADM2 SPSB1 STC2 RLN3 TFF1 PRL BMP7 KITLG PDGFD TIMP1 BTC NRG2 PRNP INHBB HTRA1 IL9 GAS6 MSX2 GDNF BMP10 GDF10 FGF17 FGF2 POMC FST HEPACAM UBE2E3 CNMD IGF2 DAXX PTHLH THPO OXT CHRDL1 SCUBE1 OGN GALP LTBP4 VIP CREG1 CXCL12 YEATS4 IGSF11 IAPP FGF19 IGFBP2 IGFBP6 OGFR INSL5 BMPR1B IGFBP7 ARTN FGF5 WNT5A HAMP FGF7 EIF2AK4 NPPC VEGFD PKDCC GDF3 NRG4 GFER
